Paper: PMC8002897
Source: Rummagene, which extracts columns of genes from supplementary tables. Genes are given as human symbols even where the study used another organism, and not in the table's order.

Column: medicina-57-00282.nxml--Marker_pg_mL
Caption: being significantly higher in 31–50-year old patients than those aged 51 years and older (**Table 2**)  The circulating concentrations of interleukins in patients with CRSwNP for different age groups. Il—interleukin18–30IL-1IL-2IL-4IL-5IL-6IL-7IL-10IL-13IL-21IL-22
Genes (9): IL10, IL13, IL1B, IL2, IL22, IL4, IL5, IL6, IL7
